Source: Rummagene, which extracts columns of genes from supplementary tables. Genes are given as human symbols even where the study used another organism, and not in the table's order.

Genes (25): ADCYAP1 ASCL2 BHLHE22 CADM1 CDH13 CDO1 CELF4 GALR1 GTF2A1 HAAO HAND2 HOXA9 HS3ST2 HSPA2 HTR1B MAGI2 MAL MME NPY PCDHGB7 POU4F3 RASSF1 TBX5 ZNF454 ZNF662
Column: CNR2-8-e70218-s001.docx-0-Methylation_related_gene

Paper: PMC12174473
